Paper: PMC12542628
Source: Rummagene, which extracts columns of genes from supplementary tables. Genes are given as human symbols even where the study used another organism, and not in the table's order.

Column: 12964_2025_Article_2452.nxml-Table_1-Gene
Genes (6): ADAM17 HPRT1 ADAM9 TIMP2 TIMP1 TIMP3
